Paper: PMC12394313
Gene lists read by software from the paper's tables and supplementary files (Rummagene). Names were converted to human gene symbols, whatever the organism studied; row order is not kept.

Column: 10072_2025_8286_MOESM1_ESM.xlsx-TÜM_HASTALAR-2
Genes (332): ABCA1, ABCA7, ABCB11, ABCC6, ABCC8, ABCD3, ABCG5, ACADM, ACADS, ACADSB, ADA2, ADAMTSL4, ADCY6, ADH1C, ADSS1, AFG3L2, AGA, AGXT, ALDH2, ALDH5A1, ALG1, ALG11, ALG8, ALOXE3, ALPL, ANGPTL3, ANO3, AP1B1, APOB, APPL1, APTX, ARSA, ASCC1, ASL, ASPM, ATAD1, ATP2A1, ATP2B2, ATP5F1A, ATP5F1D, ATP7B, B9D2, BBS1, BBS7, BICD2, BTD, C7, CAPN3, CCDC40, CD151, CD3G, CDH11, CDH23, CDHR1, CDT1, CEP290, CFTR, CHD8, CHRNB1, CHRNB2, CHRND, CHRNE, CLCN7, CLCNKB, CLDN16, CLN3, CLN5, CNGB1, COG2, COG5, COG6, COL11A2, COL13A1, COL18A1, COL4A2, COL4A3, COL6A2, COMP, COQ8B, COX4I1, CPAMD8, CPS1, CPT1A, CTC1, CTH, CTNNA2, CTSB, CYBA, CYP11B2, CYP17A1, CYP21A2, CYP24A1, CYP27B1, CYP3A4, DARS2, DCDC2, DDX11, DHCR7, DHPS, DHTKD1, DLL1, DNAAF2, DNAH2, DOCK6, DOK7, DPYD, DSG2, DST, EDEM3, EPS8L2, ERCC1, ERCC2, ERCC4, ERCC6, ESPN, EXTL3, F5, F8, FANCD2, FARSB, FBP1, FBXO7, FCSK, FGF14, FLG, FTCD, FYB1, G6PC3, GALC, GAMT, GARS1, GBA1, GBE1, GCNT2, GFAP, GFM1, GJA8, GJB3, GJC2, GLDC, GLDN, GLRA1, GNAO1, GNAQ, GPR179, GRK1, GRM1, GRM6, GRM7, GUCY2C, GYS2, H6PD, HACE1, HAGH, HBB, HDAC6, HK1, HNF1B, HNMT, HPDL, HYCC1, IFIH1, IFT43, IL12RB1, ITCH, ITGA7, ITPR1, IVD, KCNC3, KCNH2, KCNJ1, KCNJ13, KIF1B, KIT, KLC2, LAMA1, LAMA2, LCAT, LDLRAP1, LIPE, LIPN, LMF1, LPP, LRP2, LRTOMT, LSS, LZTR1, MANBA, MBTPS2, MEFV, MFN2, MLPH, MMAA, MMUT, MOCS1, MPC1, MPDZ, MPL, MPZL2, MUTYH, MVK, MYBPC1, MYH14, MYH2, MYO15A, MYO18B, MYO5B, MYO6, MYO9A, MYOT, NARS1, NBAS, NDUFS3, NEK9, NF1, NHLRC2, NME8, NOP56, NPC1, NPC1L1, NPHP4, NPHS2, NPRL3, NR2E3, OTOGL, PAH, PARK7, PAX4, PER3, PEX6, PGM1, PGM3, PHKA2, PHYH, PHYKPL, PI4KA, PIBF1, PIK3R5, PIP5K1C, PKLR, PKP2, PLOD1, PMM2, POLG, POLR3A, POLR3B, POMGNT1, POMT2, PRDM16, PREPL, PRKN, PRKRA, PRMT7, PROM1, PROS1, PRPF8, PRSS12, PUS7, RALGAPA1, RDH12, RECQL4, REN, RHO, RMND1, RNASEH2B, SCN4A, SCN5A, SCP2, SETX, SGCB, SI, SIPA1L3, SLC10A2, SLC10A7, SLC22A5, SLC25A24, SLC26A1, SLC26A2, SLC34A1, SLC34A3, SLC5A6, SLC7A9, SLCO1B1, SLCO2A1, SLX4, SMPD4, SORD, SPG11, SPTBN4, STAG3, STT3A, SUGCT, SUMF1, SUOX, SURF1, SYNE2, TAPT1, TAT, TENM3, TGFB1, TGM6, TH, THSD1, TINF2, TK2, TMEM67, TNNT2, TNPO3, TPP1, TRAPPC4, TRMT1, TRPV6, TSC2, TSFM, TSGA10, TSHR, TTC12, TTI2, TUBG1, TYMP, TYR, UMOD, UPB1, UQCRC2, USP45, VDR, VMA12, VPS13C, VPS35, VWF, XRCC1, ZNF142
